Paper: PMC5178087
Gene lists read by software from the paper's tables and supplementary files (Rummagene). Names were converted to human gene symbols, whatever the organism studied; row order is not kept.

Column: 12885_2016_Article_2973.nxml--Gene_symbol
Caption: Transcript levels of 55 genes were found to be induced more than 2-fold, whereas **1**  Effect of an ERβ knockdown on transcriptome of MDA-MB-231 cells as assessed by means of Affymetrix Human Gene 1.0 ST arrays. Shown are all genes exhibiting more than 2-fold change with a p-value <0.05 (n = 2)CYP24A1CXCL14ENC1DKK1HIPK3TRIM49BMMP13ARRDC3TNCKRT4FRG2BLOC100506966AQP1MFAP5ANGPT1MAPK8IP1DEPTORIGFBP5NPNTC12orf53HSPA2PLLPSLC47A2CRIP1CNIH2TGFB2CACNG4CYP4F2MTRNR2L2TRIM53APTP53INP1CLEC2LDRAM1TRIM49L1PTGER4FLRT3DPYSL2ATP6V1B1FAM102BCHST15PTBP3TGFB1NID1IGFBP7LOC100509553PPP1R3CFOXN1GPR56SFNCYTL1PRICKLE1METMLLT11LOXGK5KPNA5TMC7C4orf27IARSTAF9BJHDM1DODC1MCMDC2GPD2MIR320D2DICER1RN5S505LINC00243MTX3SEMA3D
Genes (63): TRIM49B, EEIG2, PLLP, KRT4, ANGPT1, FOXN1, ENC1, DPYSL2, ODC1, CXCL14, GK5, TGFB2, NPNT, MAPK8IP1, TNC, DRAM1, ATP6V1B1, PIANP, CLEC2L, CRIP1, MMP13, PTGER4, CYTL1, DKK1, GPD2, HPF1, AQP1, IGFBP5, CHST15, PPP1R3C, NID1, CYP4F2, KPNA5, DEPTOR, SFN, HSPA2, TGFB1, DICER1, IGFBP7, PRICKLE1, KDM7A, TP53INP1, PTBP3, CNIH2, MLLT11, CYP24A1, HIPK3, LOX, ADGRG1, SEMA3D, IARS1, TMC7, MFAP5, FRG2B, MET, MCMDC2, FLRT3, CACNG4, TAF9B, MTX3, ARRDC3, SLC47A2, TRIM49D2
